Paper: PMC10943581 (part 2 of 4)
Gene lists read by software from the paper's tables and supplementary files (Rummagene). Names were converted to human gene symbols, whatever the organism studied; row order is not kept.

Column: mmc4.xlsx-Table_S3-Table_S3_List_of10_248_pQTLs_from_Suppl_Tab_6_in_Sun_et_al_reference_6_related_to_Figures_1-2
Genes (1368): SSC5D C1QTNF1 FCER2 MAP2K6 EPHB4 SCAMP3 SUMF2 SORCS2 IFNG SNCG MED18 SERPINB8 DNER STAMBP SCG3 LEFTY2 STX6 CHI3L1 NELL1 EDIL3 NUB1 NADK SKAP1 LTBR SORD AMN CXCL5 XPNPEP2 SCARF2 IL18RAP ATP5IF1 MCAM DLL1 IGFBP3 SUGT1 CRIP2 NSFL1C CLEC4C ICA1 AGR2 FGF5 SPARCL1 SIGLEC9 ARHGAP25 DOK2 MEGF9 REG4 PRTG PTPN6 GP1BA PPME1 GPC1 TBC1D5 FCRL3 GDF2 COX5B CDHR2 TGFA AREG SPON1 TNFRSF19 DLK1 COL6A3 GZMB IGFBP6 CREG1 FOXO1 PRKAB1 MAX IL32 VMO1 SCP2 SDC1 MAGED1 TSPAN1 NOTCH3 IFNL1 NCAM2 BCAN FKBP4 RIGI ATF2 SCARB1 NOMO1 TFPI2 OBP2B CD83 LPL TNC FEN1 CD160 SMOC1 ANGPTL7 CKAP4 LAYN CALB2 TNR HAGH NFKBIE IL1B PPY CSF2RA IL33R CALB1 TACSTD2 GAL ADAM23 GDF15 CDH5 RUVBL1 MAPK9 HYAL1 ILKAP IL3RA MIA NID2 LY75 PDGFA CEACAM1 DPP10 CLEC6A IL36R ISM1 CDSN TYRO3 KLK4 CDC27 SMOC2 GBP4 PLAT CST6 SRP14 SEZ6L IGFBP1 MPO DDC SERPINA9 CBLN4 CD209 PSG1 CLEC5A L1CAM TNFAIP8 CRTAM HTRA2 MYOC FGF19 REG1A APEX1 BMP6 CRHBP ADGRB3 GOPC CCN5 CC2D1A CCL14 FCGR2B GFRA2 BCAM CD164 CD109 VSIG4 HSD11B1 VAT1 DTX3 DKK4 TBL1X IL11 SCARF1 SLITRK6 BIRC2 FCRL1 AHSP SRPK2 ADA MILR1 APP TMPRSS5 BCR LRPAP1 ITGB1 NID1 HAVCR2 CTSB MMP13 VCAN CASP3 HNRNPK GRAP2 APOM SOD2 THBS2 IGSF8 NPPC DPP7 ICAM5 PEAR1 ZBTB17 CES1 STK4 IGSF3 KYNU ALDH3A1 NOTCH1 MANF SIGLEC1 PTH1R IL16 CD177 AKT3 GPC5 TNFSF13B PVALB LRRC25 DAG1 TPP1 TNFRSF9 SOST CXCL13 TGFB1 KLK6 MGLL PDGFRA SIT1 ACTA2 DKKL1 MSLN KLRD1 ANGPTL3 HLA-E ARG1 INHBC BCL2L11 SEMA7A RRM2 CAMKK1 EDA2R COL9A1 FXN CRLF1 FGF23 HS3ST3B1 IGFBP7 NINJ1 SPRY2 CXCL3 GCG FETUB TGFBR3 KAZALD1 LHB S100A16 JCHAIN MMP8 ADH4 CA5A CPPED1 CCN1 PNPT1 ITGB2 NT5E IL19 CLEC4D ICAM2 CCL16 STX4 CXCL14 APRT PLIN1 CST5 ANG TREM2 COL18A1 SELP F3 RTN4R LILRB5 PTPRN2 RBP5 KIT CTRC TXNRD1 AGRP TNFRSF10A MMP10 CD69 PPP1R2 LBP LGALS8 PTS BST2 IL13RA1 CDHR5 ESAM CD40LG ITGA6 SRC PLXNB3 TIMP3 LAT PLA2G10 ITGB6 CTSH PCDH1 LGALS3 CCL19 CA9 DPP4 VWF CD276 GNLY CPVL CDH17 LCN2 PROC COLEC12 FIS1 CFC1 SPINT2 GLB1 HMBS OGFR SH2B3 NTF3 PDGFC MSTN TRIAP1 AGER CRTAC1 PTPRS CPXM1 RABEPK ROBO1 CD58 IL10 ATXN10 SNX9 WFDC12 YES1 SH2D1A THBD DKK3 FLT3 AXIN1 CNTN3 ITGAV VPS37A SCARA5 GGH CXCL16 CLSTN2 AFP BID BACH1 ITGA5 VEGFD CHAC2 WFIKKN1 PAM TIE1 PI3 OSCAR VTCN1 PLAU INPP1 MAVS FCAR BLMH ICAM3 LILRA5 IFNLR1 JAM2 DPT DRAXIN SLC16A1 PLA2G4A SIAE RCOR1 STC1 KLK8 SFTPD CCN4 KIFBP EPHB6 CD302 GP6 SFTPA2 THBS4 PON2 MYO9B ART3 SCARB2 FLT4 ERBB3 FCRL5 CCS WNT9A NTF4 ENTPD6 AKR1C4 STC2 SFTPA1 TFF1 MB SERPINE1 SLC39A5 AMBN TNFRSF11B POLR2F LILRB4 DNPH1 TIMD4 HGF STK24 GFRA3 LGALS4 CALCOCO1 CELA3A ZBTB16 CBLIF TJAP1 GSTP1 FKBP1B BMP4 CD70 IL6 TIMP1 TGFBI RGMA HS6ST1 SERPINB9 EPS8L2 CES2 FSTL3 SEZ6L2 TMSB10 FKBP5 SLAMF8 CASP1 NPDC1 IL12RB1 NFASC CPA2 CLSPN C1QA LILRB2 DAPP1 TACC3 FGFR2 FRZB CCL25 MAP3K5 PTGDS PSME1 PSMG3 CDKN2D CTSL ANXA10 LEP VPS53 IL17C BRK1 ATP6V1D EDAR TNFRSF8 SIRPA CLEC1A FST CD84 KRT19 NEFL TNFRSF1A ACE2 THY1 FURIN CD38 CXCL10 CD5 ALCAM CLMP AGXT SULT1A1 ERBB4 MATN2 PRCP CERT1 CRNN HSPB6 IRAK1 PRSS2 IL1R1 FABP4 NPTX1 KRT18 ISLR2 DUSP3 RBKS CD6 GLOD4 ST3GAL1 SERPINA11 ENPP7 EPHA2 CTSO ACAN ALDH1A1 CEACAM5 DNAJA2 CDHR1 CA4 CD99 BTN3A2 F11R REG3A MFAP5 CD22 YTHDF3 CCL7 CSTB CPB1 NTRK2 EPCAM PECAM1 CCL11 UBAC1 LDLR PRSS27 PSRC1 NAAA IL18R1 REN PLA2G2A SLAMF7 CD2AP RGS8 ING1 VASH1 SCLY IGFBPL1 TBCC CHMP1A USO1 TCN2 BAX PPIB CXADR GRK5 IL22RA1 IRAG2 GZMH WFDC2 IL7R NUDT5 RTBDN LILRA2 ANKRD54 IDUA IKBKG COL4A1 TP53 BTC LGALS1 AOC3 LTBP3 HAO1 TRAF2 IL10RA FABP1 LILRB1 ANGPTL4 SNAP29 FKBP7 CCL24 ALPP APOH SAMD9L GLO1 SLIT2 SLAMF1 FABP9 GALNT7 RGMB PDCD5 FADD TBC1D23 IL5RA PRL IGF2R CRISP2 MUC13 PILRA DNAJB1 PTPRF ROBO2 HBEGF TNFRSF12A FAM3C WASF1 CD93 ADM PLA2G1B ABL1 MPI SELE DSG2 CANT1 RASSF2 IL12B ABHD14B PSMD9 HSPA1A LYPD3 PGLYRP1 CCL28 SUSD1 LRRN1 TGFBR2 SERPINB6 LSP1 SLC39A14 MNDA SIRPB1 CD274 PLA2G7 PARP1 CD48 CEP20 SMPD1 RARRES2 CCL8 LRP1 FUS ESM1 CD163 CSF1 COL1A1 IL15RA HSPB1 ASGR1 SERPINB5 PRDX5 VSIR VTA1 DPEP1 LHPP FCRL6 DBNL THPO MMP12 TPMT ARTN B4GALT1 PM20D1 CDC37 ANGPTL1 ITGB1BP2 HDGF EZR MEPE BPIFB1 FGFBP1 MASP1 SLAMF6 TST NCS1 HYOU1 CDH6 GUSB FCGR2A EGFL7 CDKN1A CRH PTX3 CRADD ENTPD2 RET CA12 EGLN1 MERTK IKZF2 BANK1 AMY2B ADAM8 SPINK4 GKN1 CDCP1 ANXA3 GDNF TNFRSF10C MUC16 ANXA5 DECR1 ATG4A CD34 GNE GP2 S100P DPEP2 CST7 PGF PDGFRB SERPINB1 CTSD WFIKKN2 LAIR1 KRT5 FUCA1 RETN CXCL11 MZB1 SDC4 TFF2 PRKRA DCTN2 FAM3B AMY2A TLR3 GFER LGALS9 PPP1R12A TIA1 DSC2 NFATC1 CDH2 SPINT1 RBP2 FOLR2 FBP1 RRM2B PRKAR1A CD4 SCGB3A2 TRIM5 SHMT1 ADAMTS8 VWA1 LY6D PARK7 CARHSP1 TSHB PRSS8 C4BPB CPE ICOSLG CA11 PODXL TMPRSS15 DSG3 METAP1D HARS1 RHOC SLITRK2 PRDX3 ENPP2 AGR3 RELT CHRDL1 NT5C3A EGF KLK10 AIF1 PLIN3 ARSA CPA1 ODAM ECE1 CNDP1 VNN2 IL1RAP SLC27A4 CA1 XG B4GAT1 SMAD5 SIRT2 TIMP4 MSR1 PCDH17 TBC1D17 CD207 PMVK AXL FASLG CNTN4 GSTA3 ADAM22 FCRLB SESTD1 IL34 AIFM1 PAEP SEMA4C MSRA CD40 TNFRSF14 NCR1 LRP11 CLIP2 HPCAL1 KIR2DL3 SMPDL3A TNFRSF6B CTF1 ATP6V1F PPCDC EPO IL17D DBI CLEC1B CST3 TPPP3 KLK12 PLAUR OLR1 CEACAM8 SCG2 UXS1 TRIM21 TXLNA ANPEP CAPG MZT1 NOS1 PPP1R9B CD300LF ATOX1 NRP2 MATN3 F7 PTPN1 MANSC1 TGM2 IGFBP2 CASP8 S100A12 CDON FHIT OMD DPP6 SPINK5 NRP1 PEBP1 AKT1S1 MFGE8 LXN ACVRL1 LAG3 MGMT XCL1 CTSF GRN KLB CORO1A HNMT IL6R CXCL17 LAMA4 CCL3 ITIH3 BIN2 LPO ITM2A WWP2 TARBP2 SULT2A1 LTBP2 IL4R FCN2 PNLIPRP2 ANXA4 ICAM4 GALNT3 SERPINA12 LEPR ACP6 ADA2 PADI2 PRTN3 ICAM1 IL17RB SETMAR MSMB PHOSPHO1 NECTIN4 IRAK4 OSM CD74 ANXA11 CXCL6 WARS1 AMBP CXCL8 CCL23 PKLR CD59 ANGPTL2 VEGFC IL13 KLK1 PLA2G15 MEGF10 CA14 MMP9 NCF2 VSTM2L NTRK3 CNST KEL ERBIN CASP10 CD46 FLT3LG PAPPA BLVRB LIFR GGT5 PDCD6 CCL18 TAFA5 NCAM1 CDH15 CTSV IL10RB CCL4 OPTC EPHA1 GSAP GPR37 CD200R1 MET STAT5B CCL21 QDPR PODXL2 PIGR RAB6A DPY30 CLEC7A SELPLG OXT EFEMP1 DNAJB8 SFRP1 CD28 GHRL NCK2 P4HB SIGLEC10 ATP6AP2 GRPEL1 IDI2 KDR RNASET2 NUCB2 SPOCK1 PLXNB2 CD1C WIF1 TIGAR FOLR1 PIK3IP1 SPON2 PRELP CD79B CD8A CLEC11A STK11 DCXR RNASE3 CA6 CCL26 VCAM1 CLTA COMT CNPY4 EBAG9 FLT1 ENO1 FCGR3B VEGFA DAB2 HCLS1 CNTN1 TNFSF14 APBB1IP FYB1 GSTA1 BAIAP2 ELOA ITGA11 TNFSF10 LYPD8 UMOD PDCD1LG2 SKAP2 AGRN PPP3R1 CLEC10A APLP1 CD200 REG1B CSF3 GALNT2 OSMR HBQ1 KLK14 IL17F TBCB MARCO LAT2 F2R PSME2 CTSZ DRG2 PLPBP MPHOSPH8 ERP44 RSPO1 TFPI GLRX MEP1B FCRL2 TNFRSF11A CNPY2 TXNDC5 MITD1 CHL1 ARSB FOXO3 MDK OMG IL7 PTN NPPB STIP1 ADGRE5 GAS6 MLN ACP5 NRCAM FAS MVK PSIP1 GFAP ENAH NBL1 ENO2 IL20RA PXN PILRB S100A4 TNFSF13 MMP1 IL18 TPSAB1 AZU1 CTSC GOLM2 FXYD5 SORT1 FOLR3 TFF3 CD244 USP8 CNTNAP2 FLRT2 FES SMAD1 HLA-DRA CLEC4G SPP1 CIAPIN1 GZMA GUCA2A F9 GLT8D2 DNMBP IL1A GALNT10 HMOX2 HPGDS CEBPB LRIG1 CNTN2 CXCL9 S100A11 RAD23B ACOX1 DFFA LGMN BSG PADI4 ITGAM PBLD KIRREL2 EPHX2 DARS1 LACTB2 BAG3 TNFRSF4 COMP CA2 IMPA1 BOC ULBP2 PON3 TNFRSF21 ADGRG2 ENTPD5 GCNT1 CR2 SEMA3F CA13 ST6GAL1 CEP85 ANGPT2 FUT8 DCBLD2 ENPP5 IPCEF1 CCL20 SIGLEC6 MOG CD63 TYMP LYAR CRKL CNTN5 SPINK1 LPCAT2 CGREF1 WAS FABP5 CCL13 HAVCR1 OGN C2 RILP BST1 CES3 CPM CDH1 ANGPT1 ADAM15 CCDC80 ITGB7 IL2RA PCOLCE PRTFDC1 FABP2 GGT1 CD55 BGN CD99L2 IL6ST MAP4K5 PVR CHGB ASAH2 LY96 CLEC14A RP2 ADAMTS16 CHRDL2 DIABLO ENG PSPN MPIG6B PDLIM7 LAMP2 DDAH1 WASF3 EGFR CEP43 STX8 CD300E SSC4D MIF IL18BP PAMR1 IGFBP4 STX16 LTA SF3B4 DCTN1 SCRN1 TNXB LBR TNFSF12 TEK CDNF CEACAM3 GYS1 CXCL1 NUDC FLI1 IGF1R CXCL12 BAG6 SUSD2 NECTIN2 CD27 CCN2 KLK11 FGR AOC1 CLC CRIPTO ACY1 PTK7 IFNGR2 CCL17 CD300LG GFRA1 CCL5 MME MESD LY9 C19orf12 NELL2 HEXIM1 SOD1 IL15 CHIT1 NRTN LAMP3 MCFD2 GPNMB VSTM1 BTN2A1 TNFSF11 AARSD1 ERBB2 TDRKH CTRB1 CD14 TREML2 CRELD2 KLK13 NMNAT1 METAP2 KYAT1 DSG4 HMOX1 CRACR2A CLUL1 IFNGR1 CDH3 PLXDC1 KIR3DL1 PDGFB ADAMTS13 HSPG2 TXNDC15 C2CD2L ADAMTS15 LTA4H TNFRSF13B PTPRM FGF2 ADGRG1 AMIGO2 GMPR DDR1 SEMA4D PAK4 TNFRSF1B VAMP5 NCAN CX3CL1 GBP2 CD300C RARRES1 EIF4G1 SNAP23 DCN NFATC3 IL33 KITLG TP53INP1 PIK3AP1 MAD1L1 CLPS PLXNA4 IL17RA CRIM1 TNFRSF10B IL1RN EFNA1 NCLN CCN3 SIGLEC7 THOP1 CASP2 LAIR2 SCGB1A1 TINAGL1 FGF21 DCTPP1 PLTP PFKFB2 NOS3 ADGRE2 SPARC NBN CLSTN1 CGA CA3 PRDX1 KLRB1 ROR1 HEBP1 NPTXR CCL27 DKK1 ARHGAP1 MMP7 CCL15 RABGAP1L TNF SEPTIN9 SIGLEC5 MDGA1 FABP6 DCTN6 VWC2 QPCT ITGB5 SCGN TNFRSF13C CD33 CCL22 EIF4B LYN CETN2 RWDD1 CALCA IL1R2 IQGAP2 FAP PDCD1 IDS CCL2 CTSS NUDT2 ACAA1 NME3 PROK1 RSPO3 TCL1A EFNA4 AHCY SPINK6 HGS PRDX6 CEACAM21 XRCC4 TFRC VASN EREG PCSK9 GPA33 BAMBI NPY MMP3 PAG1 AKR1B1 CLEC4A

Column: mmc4.xlsx-Table_S3-Unnamed_2
Genes (2395): RARRES1 HEATR1 SETX AKR1C4 PPARG S100A9 PDGFRA GFRA1 TSPAN15 MUC5AC SPARCL1 SVEP1 GABBR1 ATP2B1 NOL4L ORM1 IL6 GALC NCAM1 TET2 GATAD2A RGS12 VPS13C UBE2L3 XPO5 AFF3 FLG TFAP2B CFH PLCG2 CCDC9 MGAT3 ITGB6 FGFR4 TSHR APP ACAN ERBB3 PIGR NCF2 SACK1E RGL1 LAIR1 CNTN4 CEBPE RMDN3 NSL1 TTN ZNF778 CR1 ADCY5 TNFRSF11B RUNDC1 DIPK1C PMM2 RBP5 FKRP CDH1 HSPBP1 HEMGN DCXR DNMT3A JCAD SKAP1 SIRT2 GRAMD1B SAMD4A CPA2 GPNMB KLKB1 TXNRD1 TPSB2 LPCAT1 QSER1 SP1 RPS6KB1 PRR12 ELL ANG SH3TC2 CD38 PRRC2A TRPV3 CTSL LPL AFF4 TTLL12 TNXB FCRL6 MFAP5 MFGE8 AHSG USP7 FAS DNPH1 GMPR MASP1 YLPM1 IL19 COLEC11 BLVRA CD74 POFUT3 MADD CXCL12 MMP13 H4C7 CNTN5 SMIM24 WFDC12 SEC16A BHLHE40 DDAH1 B3GNT3 AKT1 HFE SERPINE1 KLK12 LDLRAD2 DRAM1 RAP1GAP2 TNFRSF19 RDH13 TRIM2 BLMH FAM3B EPO PTPRM FCER1G ENTPD7 MCM2 GPANK1 NDFIP1 MVK RPRD2 PLXNC1 LHPP DDC SP6 MPPED2 HMHB1 HEBP1 SH2B3 CA6 IL32 ZNF765 PLLP GSTA1 GALT ABO KLRC2 LST1 CA5A ABHD12 SKIC2 TMEM171 PRTFDC1 EFNA1 STAG1 CPS1 STX1B TMED5 TBX1 CEP43 GALNT4 HORMAD2 FN1 PM20D1 BCL2 NCAM2 CHPF2 DNAJC10 STARD3NL TNFRSF13C TPPP PPIL6 EPHA4 FSHR EXO1 DAGLB LY6D CSGALNACT2 GNPTAB MEF2C PI16 ROBO2 MICB ESRRG FAM220A CAND2 TNFSF12 LEPR XYLT2 MTARC1 JAK1 ASXL1 PLA2G12A HAPLN4 TSBP1 SIK3 PON1 TRIM21 MXI1 LRRC37A VNN2 MC1R KIF15 SUSD1 BID TEPSIN ENTPD2 ICAM5 ANGPTL7 LUC7L PRPSAP1 RARB STX8 ALDH1A1 KCTD19 ANXA3 CSF3 FAR2 CXCL16 STXBP5 SCAF11 TBC1D9B EPS15L1 ATP2C2 ITGB5 DSG2 IL10 MATN3 SPIC SDC3 ITGA4 GLT8D1 IARS1 FCGR2C HNF4G AMPD3 USP3 TXNDC11 CERT1 SNX17 GAL3ST4 CAPN1 PRKAB1 FCRL2 NFATC1 YBX2 CD163L1 KLC4 RAI1 SLC27A5 MITF ESYT3 FBXO21 PLAU RHBDL2 ARMC9 CDH5 FCRL5 UPK2 ARK2N TPP1 NUB1 MARK4 LIPG EDEM2 MEP1B SIRPA IL33R CRTAM CA9 TRAF2 GORAB SFRP1 GLRX2 GBE1 LGALS7 ORMDL3 ARNT ADAMTS13 SLC44A4 CAPN3 IL34 LPCAT2 ZNF565 CTSV IL22RA1 GOLGA3 ATP13A2 CILP CA12 ADH4 FTO SULT1A1 ZNF592 FABP5 C3 ZNF69 MEGF9 CHST1 ORM2 UBR7 LMLN IGSF3 CCS PDZD8 COBLL1 PXK PLCB3 CHD7 PARK7 ICOSLG SEC23A REN KDM4B ABHD6 NF1 TAOK3 OTX1 DOK2 FUT6 SLFN14 PLEC TBCC PRORP UPK1B BSN ENTPD5 LTA MYL3 RPS6KA1 INSR LRIG1 TLK2 GDF15 SUMF2 BCKDK GREB1 RNF212B CNDP1 IRS1 CBFA2T3 TG SLC2A2 NPIPB2 FARP2 TMEM131L PGAP3 SLC31A1 MZB1 TLE4 EXOC3L4 TERT RSPO3 FAM117B FUT1 MSMO1 TFCP2L1 SLC18A1 SERINC1 ADH5 RABEP1 TSPAN33 LPP MCCC1 TNS3 PIGB ANXA11 GRAP2 UQCRC2 GFPT2 RABEPK C5orf63 KLRD1 JMJD7-PLA2G4B CPNE5 PRDM5 IGFBP3 CETP CHFR GCNT1 CMTM7 AKT3 CEACAM5 IFIT2 SOX6 S100Z LY9 INHBC FAM91A1 BAK1 THAP3 ZNF827 CDKN2A RBMS3 ZC2HC1A TENT5A ENPP4 PADI2 JAG1 ZNF747 VLDLR MYO9B ABCC6 IL10RA BRD8 TMPRSS6 MIA FABP6 DNAAF2 TMCC2 TBL1XR1 EBAG9 PMAIP1 F2R SPRY2 TM6SF2 PDE10A RAD17 GCSAML VPS13B SLC1A4 SMIM14 GPC1 CX3CL1 CD320 RAD50 CHDH TUBGCP2 HLA-DPA1 HLA-B NFKB1 EBI3 CD6 NRG4 AP1B1 RUNX2 CASP10 AOC3 TSPAN14 LRRC36 VMP1 TUBD1 RAPGEF3 ST14 THBS2 SLC26A1 IFT80 ZFYVE21 PZP ARFIP1 CX3CR1 SIK2 DNAJC13 GOSR2 SCARA5 MED12L CDCP1 GALNT7 PNPLA7 ESAM CD79B PROM2 APOH CYP3A7 TP63 MCAM NRG1 TP53BP1 MAP4K5 SLC15A3 MCL1 SOAT2 ARF4 IKBKB RERE FLT1 VWA7 LYZL6 CABP1 LIN54 PEPD USP35 ARVCF AZU1 SUSD3 NPTXR CD1C ACKR5 CHMP1A FAP NFASC MET ZPR1 SNX13 TSPAN32 CASR TNIP1 FGF21 PLIN1 ZNF618 ERLIN1 NOTCH2 RPTOR SLC12A5 MPHOSPH8 QSOX2 PSORS1C1 AP4E1 CFHR1 STK4 MEGF10 NPRL3 CLPSL1 MEST ZNF335 IDI2 MAPK11 MUC1 CBX5 MAMSTR MTA1 GGH ZBTB7C TFF2 SIGLEC9 DPP4 SLC35B4 BAIAP2L1 TSPAN8 NOTCH1 SRCAP IFT46 KYNU XYLT1 CDC37L1 MPO AP2B1 RFLNA BTN1A1 SFTPC TSGA13 FNDC3A SLC25A48 NEU3 PPARGC1A CCL26 ATOX1 SLCO1B3 PSD3 CHSY1 WWP2 SPINK4 NADK IL1R2 ITIH3 SLC8A3 NAGPA C4BPB DYSF ANXA6 CDH17 APOB NCLN COL6A2 USP43 CST3 FNDC3B REEP1 ZBTB7B CTLA4 ZBTB16 ODAM CSK CD5L MIEF1 CLIC4 IGSF8 GFRA4 PDILT PSEN2 XKR9 FAM222B RBM45 TMPRSS15 HLA-C CD109 FLRT2 ZNF366 ENPP7 VDAC3 C1GALT1 IFITM3 GRN RNF168 SMIM28 LYPD3 EMC9 COMP TNFRSF11A MMP28 ABCA5 KLRC1 SERTAD2 TNFSF9 EZR NPFFR1 CASP8 PEX14 VTN DLG4 DSP PLEKHO2 ZFP90 PAIP1 DCUN1D4 CPB1 ALOX15 EPX ACVR1B EYA2 TREML2 TYROBP ITGA2 WFDC2 MARCHF8 CLEC10A COL25A1 MEGF8 SCARB1 GFAP HCN2 PAX3 BCKDHA ACP5 TC2N UBE2J1 MMP9 CPXM1 TAS2R14 FBN1 DCPS CATSPERB PFKFB2 SBNO1 ARSA B3GAT1 STT3B IRF4 TNFSF14 RCL1 LY75 MAPKAP1 BIRC2 ENO1 TAOK1 ZNF236 ZNF563 CES2 CIMAP1A SERPINA12 DDO PIK3AP1 ARL8A NCOA2 MVB12A MGRN1 COL9A1 STAG3 TLR3 P2RY2 DMGDH CSTPP1 CC2D1A RETN RGMA CCHCR1 TFF1 STX2 CADM1 CNPPD1 KLK4 SPRED2 PCSK4 NLRP12 CTSC PLEK RALY MMP7 ALPK3 MAML3 MYH9 CD40 FGR ARSB KIF9 PDE3A PLSCR3 ELL2 MAP1A FPR1 TNFSF13B PCMT1 AXIN1 TBC1D23 SPINK1 RASIP1 FOXO1 RIN3 GIGYF2 CD163 L3MBTL3 GIMAP7 STAB1 BEND3 SFTPB BPIFB4 GHRL TFEB MDK FCER2 IL4R C8G MMP8 ZNF521 IL5RA RHOF TXNDC15 DPEP2 CLEC4A LYSET WDCP MTF2 ERBB4 ZNF343 IRF1 TXNDC5 ADA2 MSL2 OPTC PODXL2 LIFR PDIA5 SMAD7 TRPS1 UAP1L1 RAD18 RAB11FIP3 ZFP91 MGAT1 NAAA ADAMTS15 MAG CPN2 STX16 PRSS36 DNASE1L3 INPP5E KLK10 FCAR CEACAM21 ADAR WDR72 UTF1 PBLD TEX101 GAREM1 FYCO1 PDX1 SEMA4D CCL16 KANSL1 TSPAN9 MKLN1 ELF5 IL2RA BAG3 M6PR ZDHHC18 NTN5 LMAN1 THOP1 LPA MILR1 RARRES2 ICAM1 CFAP251 C1orf105 TXNL4B TENM2 COL4A2 PDCD1 SIGMAR1 PRELP FCGRT TGFBI SPINK5 ZFP1 CCBE1 AHNAK SLC10A2 DMAC2 AHCY UMAD1 CD200R1 RWDD1 GPD2 DGKQ CARD10 KIR2DL4 ZSCAN21 RILP ARFRP1 JADE2 SIGLEC6 SERPINA1 A1BG ETV5 TRIM31 OVOL1 HDGF MCFD2 LAMTOR4 CCDC157 CDYL2 SLC40A1 HKDC1 EGR2 BCAN MBL2 ZSWIM3 PDGFRB FUT2 AKNA TNFAIP8 CMKLR2 TMEM150B SEPTIN2 ADAM30 HLA-DRB5 COPZ1 MAFF APOE ACTN3 HLA-DPB1 S100A11 ST3GAL3 FMO3 MGA LRP1 VAV3 CD82 SBNO2 CRTAC1 SLC41A1 FBRS NCF4 OGFR VSIR TNFRSF10A SELPLG ICAM2 DRAXIN CDHR1 CALCB SPI1 CTRC PLCL2 HNF1A SOS2 SFTPA2 TMEM64 CHI3L1 JMJD1C BCAR1 PGAP1 PID1 B4GAT1 LAMA4 IQGAP2 CLMP TFR2 PROS1 MANSC1 MSTN TNF TIE1 MAST2 LGALS1 SMPDL3A ARG1 ADAM28 LIAS ABCB10 CAPZB CXADR NOTCH4 TENT5C NPPB TCF4 HK1 CAPN15 NT5DC3 TCL1B CXCL10 COL1A1 DNM3 XPO1 CEMIP KLK14 KDELR2 C1S CLDN18 SLC22A31 SPIRE2 GFI1B TBC1D5 ADGRD2 SLAMF8 COMT CHL1 PARD3B GALNT10 CTSS MYO1G FPR3 SIRT4 C3orf62 MIA2 TGM2 SOD2 IKZF4 TSKU NT5DC2 HNF1B TRIT1 TEK ZNF266 ARHGAP24 FAF1 NXPE3 ARL15 TRAF3 REPIN1 SLC38A10 SEPTIN9 SCARB2 CFB STAB2 NSMCE3 FOXE1 SPINT1 ZNF568 CLIC6 NRP1 HYAL1 LILRB2 PRRT1B PTPRH CSGALNACT1 ISG15 CLEC1B QPCT MAN1A1 MICAL3 LILRB4 WARS1 CST7 NLRC5 HORMAD1 HNF4A FETUB ZNF292 ACTG1 GPR39 CANT1 CYP26A1 ROR1 ALDH1A2 CPN1 DHRS9 MLYCD GAL3ST2 NMD3 PRKAG3 DPP7 RP1 PABPC4 HYOU1 SUSD2 CES3 RAD23B ZFP36L2 PARN GLMP SCRN1 SSC4D SLC22A5 ABHD14B NCAN ROR2 CTRB1 SMOC1 SLC25A21 FAAP20 ZMIZ1 SIGLEC7 PRSS1 PSMG4 CD300LG CLC AREG NMRAL1 PMFBP1 RSPH14 AQP7 IL17RE SCGB1A1 CYB5A COX5B ADGRL2 HPCAL1 LRRC25 MOG DENND6A MME CHSY3 SERPINA5 LRRC55 CPB2 FAM171B TMPRSS2 BMP1 ATF1 TMEM176B ST3GAL4 COLEC12 RAB3IL1 NAGA PANX1 PRDM16 PLXNB2 KRT5 CENPW LAMB1 PSCA GSTP1 DCBLD2 CLEC4C GLRX RNPEPL1 RUNX1 TASP1 TMEM80 GFUS BCAS3 WIPI1 MYRF BACE2 HGFAC C19orf12 DSTYK PDCL2 RCN3 DNAJC8 PLG RNASE1 GSE1 ATG5 RRM2B PLAGL1 NCR1 CD8A FAM117A PKD2L1 NBL1 QTGAL ITGAV CCDC136 GZMB RHD PAMR1 LRMDA PTPRF PLA2G2A NFE2 SERPINB6 KLF2 B3GALT5 NOX4 BST1 GCKR COL6A3 ABCA1 SERPINB5 CD59 SRRM3 CES1 SLC12A4 VWF ABCF2-H2BK1 IL15 CDNF RALGPS1 CLEC1A ASB3 FOXP1 CELA3B PGRMC2 CBL DPY19L3 TAF1B CREB5 HIBCH SLAMF6 FDFT1 USP34 SCAMP3 SLC33A1 FABP1 ADSS1 PROC FRZB BCO2 GLT1D1 ATP6V1G1 LY96 JAK3 SIRPB1 IGF1R NINL SETD2 PDCD1LG2 WHR1 CCL14 IL27 PLXDC1 SELP AQP12B IRF6 ACCS SPATA45 NINJ1 ALB KNG1 IFNLR1 RPL9 AFP THRB CDKN1A DKKL1 SKAP2 RGS14 PRKAR1B LAMC1 MAVS HBB LGALS9 ASCC3 NDST1 ERAP2 NR1I2 CCDC150 F7 SAMHD1 ASGR1 FCGR2A NOMO3 FLT3 RUNX3 NRIP1 DECR1 PGS1 SCD5 NTSR1 SERPINE2 KLF13 TMCO6 ARID5B TJP2 IFIH1 NUDT2 KSR2 TCF12 EXOC3L2 MLH3 TSPAN1 DEFA3 MICA EYA3 PLA2G15 FKBP7 CDH23 MTDH SARNP LRRC23 GOLIM4 NTF3 ITGB8 MUC22 TOX KIAA0040 PGLYRP1 EPHB4 CDH3 CA4 BET1L DPP10 TYRO3 SH2D4B CLN3 MYB RXRG EDIL3 RNASET2 WNT2B CLSTN2 CD48 CRADD NFKBIE IFNGR1 ARHGAP30 PGM5 ACY1 RASSF3 TNPO1 SLC2A9 GRHL1 F12 ITGB7 APOC1 ANPEP PRDM15 LGR6 ETS1 FGFR2 CCT3 PMVK ACSM6 TNFRSF13B MYPOP RNLS ITFG1 CDHR5 QKI CHST13 TNFRSF1B SKI NFKBIB NFIA PSMD3 IL10RB CD68 MAU2 ABCA9 CTRB2 EFEMP1 MAML2 NMNAT1 CARD18 PCDH1 HLF MICOS10 IQCH GPAM F13B LAG3 RELT ZNF664 TYK2 NID1 WWTR1 TMEM37 THPO CGREF1 SEZ6L CPA5 PPCDC PLTP SLCO1B1 CSTB SULT2A1 TBL3 RAB40C LGALS7B PKMYT1 ITM2C CD46 ADAMTS4 ATXN10 AXDND1 NPEPPS SMC6 B3GALT1 MAD1L1 DIO2 NXPE4 SETBP1 PIGC ITGA1 CCDC80 SENP7 NCS1 CTSF IRF5 PRG2 MMP3 DARS1 CHEK2 FHIT MAN2A1 CCR6 ANO5 RPS29 RASSF2 WNT3 TLR10 CST5 LZTS2 MAN1C1 SMIM38 CCL25 CD55 A2M GALNT6 FES SCG3 NID2 SYN2 MARCHF3 HLA-DQB1 PCSK6 NUCB2 MBOAT7 METAP1 TMEM135 CCDC12 ACTG2 ST8SIA4 HSF2 MAST3 DCTPP1 FBXL20 PNLIPRP2 TPCN2 SPOCK1 MAP2K6 TGFBR3 THADA CPED1 ERGIC2 FCRLB SLAMF7 NBEAL1 SORCS2 ROBO1 SREBF2 ZNF75A LARP4B CD69 TCN2 FGGY GSTT2B SCGN MGMT MTMR3 DACH1 DENND5B VARS1 CLCN7 PHYKPL HLA-A FUT3 PTH1R TMEM236 ARHGAP1 CA1 UBP1 STKLD1 HMBS ACOX1 MEF2D IL17RC CDC123 TNFRSF1A CAMKK1 CLEC6A CCDC146 LGMN SLC67A2 VASN DNAJB6 ZNF611 GKN2 SLC24A3 GZMH DTNB NHERF1 CSRNP1 GLT8D2 PODXL TTC39B CLTA ARHGEF3 DSG4 ERBB2 PLCB1 TDRD5 LAIR2 LTBR EDEM3 CSNK1G1 PTPRN2 NIPSNAP2 EGF PLA2R1 FLT4 CBX1 CEACAM6 RSPO1 GTF3C3 SLC17A2 ARHGAP19 AGT CRIM1 PSAPL1 CEP120 HNMT PHC1 NELL1 CD33 CIART EBNA1BP2 NRBF2 CLEC11A PGAM2 GDNF PLBD2 SPPL2A KATNA1 H2BC3 ADGRG1 SLC44A2 LAPTM4B PRDX5 CEP20 EIF4A3 CATSPER2 CPA1 KAZALD1 RRBP1 UMOD CNTN2 LRPAP1 DSC3 SNX31 MYL4 IRAG2 NPHS2 CCRL2 DPY19L1 ZBTB39 BTC NRTN R3HDM2 SUOX NTRK2 XRCC4 MRC1 TFF3 GRK6 CREB1 RPN1 ZNF91 KIRREL2 GP6 SPON1 TINAGL1 IGF2R MTX1 XCR1 PXN ACVRL1 BOC ACOXL KRT71 BAZ2A ZMYM6 GPIHBP1 IL17RA GMDS VEGFA CNIH3 ASZ1 VWC2 DDX39B ATF6B SLC36A1 ARHGAP15 EREG ADGRB3 SHROOM3 CD302 SLC39A8 NPAS2 PSRC1 RHBDD1 SMIM33 RIPOR3 CELSR2 SORT1 SLFN12L HEPHL1 CDT1 TNFSF8 TNFRSF21 GNB1L AMN MRPL48 TNFSF12-TNFSF13 LILRB5 ZNF675 TBC1D8 QSOX1 ASH1L TRAP1 BPIFB1 UBE2D2 LYAR ST6GALNAC3 MAN2B2 UNC5CL MLXIPL RAD23A B4GALNT2 SLITRK6 FCGR3B KPNB1 ABCA8 TOX2 SIGLEC1 IL16 ARHGAP25 NFKBIL1 PRIMPOL MGAT5 CD36 CHMP6 GLB1 MMP14 ITIH1 BICC1 RAB2A TTC33 KLK11 PXYLP1 CDH13 JAG2 C9orf72 PGAP6 RBKS KEL CD200 PABPC1L FURIN SMARCB1 SSC5D SCO2 DPP6 MED4 TMEM8B PLVAP DEFA6 STAT6 C4B HS6ST1 IPCEF1 TRIM33 NR1H3 HPN IL6R NFATC3 GPLD1 ATM ARHGAP45 IL1RAP ERAP1 APBB1IP JDP2 FCAMR CRELD2 PLAT PSAP RASSF1 MAP3K13 UXS1 MUC13 SIAE ACKR2 ICA1L COLEC10 RAD51B ADAM23 CFHR3 HM13 KLB EXOC2 LTC4S GBP4 ABCC1 RHCE UNK ANGPTL4 VMO1 HLA-DRB1 LHFPL2 TECR SYN3 PPP2R3A CHST12 GPA33 TMEM181 FBXO46 FGF10 TMPRSS5 FXYD5 PRKAG2 SLC45A3 CPM RHOBTB3 C8A PAK2 CRISP3 MEPCE ZDHHC14 CALU RPH3AL GSDMD NEB FCN3 TMEM106B FCRL1 ODF1 VTCN1 GSDMA LEFTY1 TMC4 UBASH3B CHGB CCN3 SAXO6 MCU DIS3L2 CD207 CLEC4G ZPBP2 CMKLR1 NSF FBRSL1 SPPL3 PINX1 SPATA31F1 MRE11 AXL CAST PRDM11 NOD1 KIR2DS4 CHIT1 IL20RA MCPH1 CTSZ AKR1B1 QDPR KCNAB1 VSIG10 MRPS35 GRID2IP MECOM TTI1 MRPL30 RELA DAPP1 KDM4A CHRDL2 MATN2 CDKAL1 NEIL2 GCNT4 SPINT2 NBEAL2 ST6GAL1 IFNGR2 VSTM1 ABI2 NPHS1 LGALS3 ZBTB38 LVRN GSDME HYDIN FRMPD2 HMOX1 VPS51 FCRL3 TP73 C4BPA POLE2 VCAN ITIH4 EVI5 CXCR1 ATP6V0A2 ELP5 PDE4DIP PLXDC2 ZNF800 MTMR11 BCL2A1 PYROXD2 TBC1D17 NECTIN2 SFTPD IL1RN GLO1 ZC3H18 MFSD6 HBEGF SDK1 ZC3HAV1 ERGIC1 ZFP36L1 GALNT12 ZNRF3 REST DEPTOR SERPINB8 CPVL FNTB CLEC4M RBL2 BTN3A2 TMC8 CDK6 PRSS27 FLT3LG NYNRIN TACSTD2 ISLR A1CF BIN2 ITGA6 LBP LAYN IGFBP7 FANCA CD276 PHLDA3 PRTG PROCR PARVB NRCAM FMN2 FCN2 ELK3 DOK7 POC1B PADI3 TMEM63A ERG CCL22 BLVRB CHCHD4 CD300LD RHBDF2 CDH2 PTMA PTTG1IP SLC22A4 SULF2 MRPL28 GCNT2 ADAM17 TCHH GPR160 TMEM253 MASP2 KLRB1 RFX6 MAN2B1 PDHB CCL18 SMARCA4 OR5T3 ASGR2 TRIM58 SLC38A4 ZNF727 CUX2 CPA3 BRD3 CD274 ADAMTS8 OSMR PRB4 FUT9 ITGA11 IFITM2 MED24 ADGB AKAP6 EEF1A1 PNMT SEC16B HAVCR1 ACAA1 EGFR ART3 ATF7 PAFAH1B2 HLA-E PEAR1 APOL3 CCL8 CLEC4E TCF7L1 DNAJA2 LTF FLI1 PDE8B SSBP3 WNT10A FCRLA CD58 ACSF3 ADA PAX8 NIBAN1 ATP8B4 HRG ADAM22 ERN1 PTPRJ ALCAM FAM47E GLP2R GP2 ITPR2 TSPYL1 LMTK2 KLK8 CTSH SERPINA9 SLC23A2 BORCS8-MEF2B LCAT TIMD4 HJV LNPEP LMF1 IL7 SIAH1 OCIAD1 SEC24D CHD4 DSE CLEC7A LTBP3 PLIN3 XPO7 ADRB2 LHX3 MS4A6A PCSK9 NHLRC1 ALDH3A1 SIGLEC5 IL12RB1 IQCJ-SCHIP1 BACH2 MZF1 SERPINA4 MGAM PNPLA3 GCC1 HIVEP2 ABCA6 GNE FADD PBX2 CPNE7 NUGGC BCL7B PHLDB3 LPO TXLNB VPS11 TMEM147 PLAUR SCNN1G ADAM15 TNFRSF10C PRKCA ZNF799 CCL13 GMFG CORO7 SYVN1 EBF1 TMEM232 PON2 TTC28 HLA-DRA IL1R1 PUS7L BMP10 IL17F TUBB1 TP53 PTPRS IKZF1 METAP1D IQGAP1 OXT MAPKBP1 EFNA4 ST6GALNAC6 ADAM33 CLASRP SUPT3H IL15RA OBP2B HSPG2 LDLR GYPA SLC39A14 PLA2G12B CELF1 HGF SYNPO2 ADAM8 PTN GUSB FADS1 CREG1 RIPOR2 SFRP2 BCL11A VGLL4 GSAP FGF7 ETS2 SMARCD3 ECE1 SERPING1 RP1L1 CD160 CREBRF FGF2 CALHM2 APOBR LSP1 IFI30 TNFRSF10B PILRA PDIA2 SORBS2 HSD17B6 ATAD3B FUCA2 RASA2 SLC51A APOLD1 TDRKH MPDU1 UBAC1 MSH5 NLRC4 AOC1 PI3 IL6ST DPT CHST11 C1QA VAMP8 DGCR2 KCNK6 TFRC MS4A7 CASZ1 GUCA2A PIK3R2 CD4 FGL1 CHLSN SLC34A1 SPAG4 FUT8 ARHGAP10 MSLN PCSK7 CKAP4 ZCCHC24 ATXN2 PPIP5K1 ST3GAL5 DAB2 CNTN3 SLC9B1 AGRN GSTM1 KYAT1 C12orf43 ITGAL S100A3 PSMB10 WFIKKN2 EYA1 RIC1 SHMT1 TACC3 ZFHX3 FKBP5 SUMF1 HLA-G C19orf33 ADH1B PPP6R1 LZTS1 LINC02210-CRHR1 USP8 FBXW5 MYBPC3 ZNF114 DHX38 PRMT6 FAM13A ZBTB20 PRDM7 PDGFA C8B GP1BA ITM2B CHPT1 PF4 GALNT2 FKBP11 IKZF3 SFI1 SLC39A11 LGR4 GFI1 ME3 PFKP HPR IGFBPL1 HOOK2 EDAR MMP10 ARHGEF26 FADS2 SRGN PERP BIN1 PGAP4 CA3 IL18R1 SCAF4 COL4A1 HEXIM1 HERPUD2 HAVCR2 BSPRY EPHX2 ACP6 TCEA3 MMRN2 KCNJ15 DNMT3B HDGFL2 SIRAL2 CKAP2L TPSAB1 SMPD1 HAGH CD27 ERGIC3 ITGB2 HLA-DQA1 TRMO CAPG MAPK8IP3 LIPC KIF17 TNFRSF14 LRRC37A2 AGR2 TRUB2 LMO1 PTPN22 SDC4 PLEKHG1 ACKR1 MERTK RORA ZNF888 SEZ6L2 PLXNA4 MGLL GGT5 IL7R EMP3 JAK2 TMIGD1 INVS BCL6 MDGA1 MEMO1 CCDC97 MYOC TIPARP JAM3 EPS8L2 UBXN2B SELL C2 MACROD2 ITPKB CCL21 NT5E NTRK3 ST3GAL1 CTSO RIMS2 NCOR2 SCLY POU6F2 PICK1 PSKH1 APEX1 SRL RSRC1 CUX1 DRC12 FZR1 BANK1 ZNF280D ITIH2 THBS3 EGLN3 CLDN1 TREM2 TGFA WWOX SCARF1 PADI4 KLRG1 CSF3R PSG1 ENPP2 ENTPD6 SPATA2L SLC39A4 FOLR3 MUSK CD244 CD84 KCNB1 ZDHHC20 GOLGB1 KIRREL3 ANXA5 IL18BP B4GALT1 CCND3 CIITA CAPN2 TNR SORD TRERF1 PGA3 PTX3 RPAP2 TNFRSF9 LIPA ZNF543 TMPRSS11E CST6 SERPINA11 ABR PROK1 PDE8A KCNN4 S100A16 TFPI SAMD9L PLA2G6 PTBP1 KLHL18 KDR ST3GAL6 ING5 BCAM TAB1 PTPRR CXCL1 CCL17 STX7 PLA2G3 IAH1 ACTA2 ZNF791 NECTIN4 CD300C PLA2G4A CLEC16A CCND2 TCIRG1 PSMG3 A4GALT CTSB GARIN1B CD34 P4HA2 DIP2B KLK6 ZFPM1 TCTN2 MEPE SPMIP2 PON3 CXCL6 BANP MEIOSIN CPPED1 AMBP ENG LOC102724971 MARCO EYA4 GSDMB IRF8 EXOG CARD8 CCL5 PROM1 THBD TRIM5 TLR4 CEP41 LAMA5 CTSD TBKBP1 CD300LF SUGP1 COL18A1 ITGAE MFSD12 NFIC LDLRAP1 PRUNE2 IFT88 PLA2G7 ZNF160 PRDX1 LILRA2 RIGI CXCL5 BAZ1B ITGAX KIR3DL3 ZNF333 WNT6 POLR3K TNFRSF4 PRSS8 GAS6 MED26 PCGF3 NIBAN3 MUC12 BUD13 CNGA1 GPC5 SLC9A9 NCCRP1 IL2RB SOX5 MAPRE1 PLPPR3 SEMA4B AKAP8L FCGR2B EFTUD2 DPEP1 MUC2 RBM6 HNRNPM ADGRL4 FUCA1 MSMB POLR2F KAT2B RREB1 CHD9 NSFL1C GCDH TM2D2 ADAMTSL1 FABP4 TLR1 IMPA1 EPHB6 TMEM87B TSEN2 ZFPM2 UMPS CCR3 GALNT18 GOLM2 TMEM260 PDCD5 HDAC7 DCN POU2AF2 COQ9 ASAH2 HABP2 CPOX CCN4 REEP3 ARID1A FGB PAM CACNG1 SUFU ARSG ARPC2 SLC39A12 OR2I1 LTA4H B4GALNT3 DOCK7 TTC21A ENOSF1 TTC21B C7 HBS1L MRPL24 KY CLCA2 PIWIL4 CLDN15 CDK13 PARP11 PRTN3 CRIPTO ARHGAP42 AFF1 VIPR2 GRK5 SPDYC ADAM9 JAZF1 ACTR3 KIR3DL1 SPATA9 ST6GALNAC1 CSF1 SPARC ST8SIA2 CYBA EBF2 CENPP ARHGEF25 MS4A5 PDCD6 SPMIP7 SHLD1 ZRANB3 SEC24B CD2AP PAX5 MSR1 TNFSF10 NEU1 SLC39A5 MAP3K5 SCPEP1 SESTD1 ADGRE5 CYFIP2

Column: mmc5.xlsx-Table_S4-Unnamed_2; mmc6.xlsx-Table_S5-Unnamed_2
Genes (745): FKBP5 CD83 LBR BACH1 GRPEL1 SRC FCRL6 GUCA2A CCL2 ACVRL1 CLMP FLI1 CEACAM5 CCT5 TNFRSF13C ANXA11 CPB1 HYAL1 LAYN CXCL1 KAZALD1 CD109 CREG1 ITGA5 PVALB S100A4 CELA3A MPIG6B BAX LAT2 HSD11B1 QPCT QDPR MB CD93 DFFA CA5A ANGPT1 CD27 CRKL PARP1 PECAM1 ENO1 NADK CA6 PLA2G1B CRELD2 FCRL1 LTBP2 FCAR BIRC2 PAMR1 LTBR CTSF CEP43 CD59 CRTAM TACC3 RWDD1 DKK4 PPCDC CTRC RRM2B MCAM HEXIM1 REG1A CD34 CD22 SPINT1 F2R CHI3L1 AXIN1 SEMA7A STX8 CD274 CD48 NFASC RGMB MPHOSPH8 CASP2 GFRA2 CPM NPDC1 SSC4D CDH17 ASGR1 CTSC PLAU CA1 CD55 DBNL METAP2 AIF1 AHSP ICAM1 PLIN1 TNFRSF13B IGFBP6 HGF FADD GFER CCN3 PPP1R12A RILP ALDH1A1 HARS1 CD2AP CLEC14A FCRL5 ITGA11 F11R FXN IRAK4 LGALS8 SUSD1 ENPP7 LXN DDR1 LCN2 IL1R2 HLA-E EPHA1 MED18 SNX9 CA4 NFATC1 LAG3 HNMT PPP1R9B CXADR KLRB1 CEP85 DOK2 CETN2 MMP1 FXYD5 GGH ITGAM CERT1 FURIN PDCD1 PIK3AP1 SRPK2 ALCAM MYOC GGT1 EPO CD200R1 SCLY DECR1 NTRK3 DIABLO MNDA VEGFC F7 GFRA1 GZMB GRAP2 IFNGR1 P4HB NAAA BLVRB PLAUR CD69 DCTN6 BANK1 IGSF8 LGALS1 MATN2 CST7 PDGFC FGFR2 AARSD1 DNPH1 IL18BP IGFBP1 FOLR1 ADAMTS8 DCTN1 CXCL5 DGKZ TNFRSF11A CD74 PLXNB2 ATG4A NECTIN4 FLT4 NOTCH1 ABHD14B LAMA4 RGMA FCGR2B MCFD2 PEAR1 EGLN1 SKAP2 KIFBP HSPA1A ROBO2 NCF2 ARSB KYAT1 LAMP3 CD6 DAB2 PSME2 CNTNAP2 GP1BA GFRA3 ADAM23 MANF HBEGF PTPRN2 NPY FAM3C SCG3 SPINK1 CRACR2A GP2 CLEC4D MESD LGALS9 CC2D1A GOLM2 FGF19 CXCL3 CHAC2 ANGPTL3 CNTN5 AMFR BTN2A1 MVK EFEMP1 CXCL9 CEACAM1 NBL1 LHPP PSRC1 GPC1 FHIT BSG TNFRSF4 ANPEP FKBP1B PRTN3 ATOX1 FGR SDC4 FCER2 AGRN NELL2 CD4 ARHGEF12 DPP4 FLT1 CNTN3 SIGLEC1 PSMD9 PRCP TBC1D23 KLK11 EIF4B BAG6 PLA2G15 PDCD5 AGRP MMP8 ICAM3 NMNAT1 THY1 SPINK5 FEN1 MOG NCK2 CDC37 ERBIN SNAP29 CANT1 CST3 DSC2 DNAJB1 FCGR2A MET ELOA IL1RN GLRX PTPRF CNPY4 PLXNA4 ITGA6 PILRA ERP44 CD40LG LGMN FMNL1 S100A11 EIF4EBP1 PODXL2 GMPR BPIFB1 CCL22 HYOU1 SIRT2 BCL2L11 ARG1 SPARC FIS1 TNFRSF8 DAG1 SCARF2 ITGB1 CTSO CD300E CCN1 PCDH1 CD58 CTRB1 HSPG2 EPHB4 ADGRG2 OMD MGLL APRT ADGRE5 ART3 TBC1D5 CA3 TNFRSF11B FABP1 ARHGAP25 CCL13 CDH5 ESAM PDGFB LDLR CXCL6 FAM3B CD302 CASP8 FGF2 CASP3 ERBB4 COL1A1 FGF21 CKAP4 TNC CXCL17 MAVS KLK10 IKBKG KYNU DLK1 GNLY ITGB1BP2 IRAG2 FYB1 IL5RA CEP20 FLT3 LACTB2 DBI IL15 CASP10 MAP4K5 PLIN3 PDLIM7 REG4 SMPD1 OLR1 DNMBP IDS C2 FBP1 CD300C CD160 MEGF10 CD300LG CBLN4 EGF COL18A1 PKLR IL19 NRCAM CA9 CSF1 CD276 DAPP1 C1QTNF1 BIN2 FOLR3 NT5C3A MAD1L1 PCDH17 CA13 GZMH TBCB KITLG APBB1IP CD99L2 CCL15 PRKRA ARSA RIGI GALNT10 MAP3K5 MARCO DPP7 CRHBP MAX DCBLD2 S100A12 PARK7 TINAGL1 CXCL11 NSFL1C MLN CPA2 CCL25 GLB1 ACOX1 MEPE IL6ST CDHR2 CDKN1A MSR1 APOM OSCAR MAP2K6 GSTA3 GAS6 EPHB6 MME LEPR SCARF1 SELP CCL11 SF3B4 TIA1 BLMH DPP6 ITGB5 ADAMTS15 CXCL16 STIP1 CRADD PTPN6 TNFRSF14 CCN2 ADGRE2 RHOC CCL5 TNFRSF1A GPKOW IGFBP4 CD209 MITD1 ADA2 CCL17 AIFM1 MIA CD163 STK11 DKK1 FABP4 METAP1D CCDC80 IRAK1 MIF CRIM1 JAM2 CST6 CNTN1 CDCP1 KIRREL2 ACY1 FSTL3 TIMP3 ALPP PRKAR1A SERPINE1 IL16 CLPS ROBO1 AKR1B1 LTA FOXO1 MEGF9 AZU1 TFF1 STX4 ABL1 GAL CPA1 GYS1 PON2 AXL AHCY SAMD9L DARS1 HPGDS MMP9 CX3CL1 NUDT5 TCL1A C4BPB SFTPA2 LRP11 CD1C TNFSF12 L1CAM CLPP ANXA4 DCXR APEX1 SCAMP3 AOC3 PMVK STK24 CNST EFNA4 BCAN PRTFDC1 CLEC1A DSG3 STK4 SPINT2 HPCAL1 TGFBI FCRL2 HSPB6 PRDX3 CDH1 EIF4G1 BAIAP2 AKT1S1 COLEC12 ENPP2 INPP1 EPS8L2 PAG1 PTPN1 GP6 FLRT2 AK1 SLC27A4 SH2B3 CHGB FAP EFNA1 PEBP1 SEZ6L CXCL10 DRG2 CGREF1 SIAE EREG NUB1 CPPED1 SNAP23 FST SERPINB1 INPPL1 FABP2 ADAM22 AMBP PAEP TDRKH SCG2 CD38 LAT TMSB10 CD40 BMP6 VASH1 CEACAM8 CNTN2 MSTN USP8 PTPRM CD63 IL1R1 DLL1 MZB1 CLIP2 HSPB1 CAMKK1 IL2RA CD99 RSPO1 CCN5 ACAA1 CLC FUT8 CR2 PPME1 LAIR1 TBCC CIAPIN1 HNRNPK CNDP1 CD244 ITGAV CTSZ APP CD79B PFKFB2 TARBP2 NOTCH3 ADH4 PPP1R2 GSTA1 ATXN10 NID1 PLPBP DKK3 CLEC4G RETN CDSN ERBB3 TGFBR2 CHMP1A OSM KLK8 CORO1A SPRY2 KDR NUCB2 B4GALT1 ITIH3 HMBS KLRD1 KLK6 CDC27 MPO GOPC CDH6 NTRK2 CDKN2D CTF1 SOST CALCOCO1 HAGH CLEC1B SUGT1 MPI IPCEF1 SERPINB6 PLA2G4A HS6ST1 LGALS4 CD84 CXCL12 FKBP4 ENG SULT1A1 IMPA1 CCL28 LY96 COMP CPXM1 COL6A3 COX5B CD164 DRAXIN CCL18 RARRES2 REG1B CTSD CAPG EBAG9 IGF2R ANXA3 CLSTN2 CD200 ERBB2 ANG F3 BST2 TRAF2 EGFR STAMBP RNF41 FOXO3 LY6D SCARA5 FOLR2 CA2 PDGFA CDH2 LSP1 EDAR ICA1 SLAMF7 MANSC1 GZMA CARHSP1 DSG4 NCS1 MSRA HTRA2 ADM STAT5B CRIP2 F9 FABP5 ATP5IF1 RELT BCR CDH3 SORT1 BCAM HAVCR2 SEMA4D LPCAT2 ENO2 HCLS1 COMT CD46 CCL14 CEBPB PIK3IP1 PILRB DNAJA2 NECTIN2 TNF CHRDL1 HMOX2 ROR1 ACE2 LYN CCL3 CD5 SMAD1 GLOD4 ICAM2 PLXNB3 EPCAM AGXT NBN GLO1 CDON ARHGAP1 HBQ1 IQGAP2 ICOSLG
